Paper: PMC9624038
Gene lists read by software from the paper's tables and supplementary files (Rummagene). Names were converted to human gene symbols, whatever the organism studied; row order is not kept.

Column: 12864_2022_8951_MOESM4_ESM.xlsx-hg-symbol
Caption: and only 2 editing sites were conserved between the mouse and yak (Additional file **4**)  Additional file 4: The information of conserved RNA editing sites
Genes (9): CEP350, CPM, NEMP1, NGLY1, SERGEF, TMEM11, TMEM151B, TMEM192, ZNF599
